Paper: PMC7339712
Source: Rummagene, which extracts columns of genes from supplementary tables. Genes are given as human symbols even where the study used another organism, and not in the table's order.

Column: mmr-22-02-1213.nxml--Name
Caption: followed by 60% downregulation (P<0.001) when combined with 5.0 µM GOSS (Fig. 6A and **Table III**)  mRNA gene expression changes in MM-468 triple-negative breast cancerTarget geneIL-8CCDC88AMAPK1MAPK3PIK3CDSTAT3
Genes (7): GAPDH, PIK3CD, MAPK3, STAT3, IKBKE, CCDC88A, MAPK1

Column: mmr-22-02-1213.nxml--Control_vs_TNF-α; mmr-22-02-1213.nxml--Unnamed_3
Genes (5): MAPK1, STAT3, MAPK3, PIK3CD, CCDC88A
